Paper: PMC12613788
Source: Rummagene, which extracts columns of genes from supplementary tables. Genes are given as human symbols even where the study used another organism, and not in the table's order.

Column: 12964_2025_2489_MOESM1_ESM.docx-0-Target
Genes (8): PROM1, UNC5A, DCC, UNC5B, UNC5D, UNC5C, CD44, DSCAM
